Paper: PMC9074874
Source: Rummagene, which extracts columns of genes from supplementary tables. Genes are given as human symbols even where the study used another organism, and not in the table's order.

Column: peerj-10-13400-s005.xlsx-Sheet2-Sample_site
Caption: Raw data of all the measurements in this study  Click here for additional data file
Genes (10): ATP5PF, F10, F11, F12, F2, F3, F5, F7, F8, F9
